Paper: PMC8081339 (part 2 of 2)
Source: Rummagene, which extracts columns of genes from supplementary tables. Genes are given as human symbols even where the study used another organism, and not in the table's order.

Column: pcbi.1008918.s023.csv--gene_name; pcbi.1008918.s024.csv--gene_name
Caption: Half-life dataset of the nucleus and cytoplasm-common mRNAs in the nucleus.(CSV)  Click here for additional data file
Genes (2073): A1BG, A4GALT, AAK1, AATF, ABCA1, ABCB6, ABCE1, ABHD10, ABHD13, ABHD17B, ABHD2, ABI2, ABL1, ABL2, ABRAXAS2, ABTB3, ACACA, ACAP2, ACBD3, ACD, ACIN1, ACOT4, ACOT9, ACOX3, ACP6, ACSL1, ACTR3B, ACTR8, ACVR2B, ADAM11, ADAM32, ADAMTS10, ADAMTS13, ADAMTS6, ADAMTS9, ADAP1, ADGRG6, ADGRV1, ADNP, AEN, AFF4, AFG3L2, AGAP2, AGAP9, AGL, AGO2, AGO3, AGO4, AGTRAP, AHCTF1, AIMP2, AK5, AKAP13, AKAP8L, AKIP1, AKR1B15, AKT2, AKTIP, ALDH1A3, ALDH1B1, ALG11, ALG13, ALG2, ALG5, ALKBH3, ALMS1, ALPK2, ALPK3, AMIGO2, AMMECR1, AMPD3, ANAPC15, ANAPC4, ANAPC5, ANKHD1, ANKHD1-EIF4EBP3, ANKMY2, ANKRD10, ANKRD17, ANKRD33B, ANKRD50, ANXA2, AOC3, AP1G1, AP3B1, AP4B1, APBB1, APBB2, API5, APLF, APPBP2, APPL1, ARAP1, AREL1, ARFIP1, ARHGAP12, ARHGAP17, ARHGAP31, ARHGEF11, ARHGEF18, ARHGEF7, ARID1A, ARID1B, ARID4A, ARID4B, ARIH1, ARK2N, ARL14EP, ARMC1, ARMC6, ARMC8, ARNT, ARSJ, ASB7, ASB8, ASCC3, ASH1L, ASH2L, ASPM, ASPSCR1, ASXL1, ASXL2, ATAD2, ATAD2B, ATF7IP, ATG101, ATG2B, ATG3, ATG4B, ATG5, ATIC, ATM, ATOH8, ATP2A2, ATP2B1, ATP5F1C, ATP5PO, ATP6V1H, ATRX, ATXN10, ATXN3, ATXN7, ATXN7L1, ATXN7L3, AURKAIP1, AURKB, AUTS2, B3GNT2, B4GALT1, BACH1, BAG2, BAG3, BAIAP2, BAIAP2L1, BARD1, BAZ1B, BAZ2B, BBIP1, BBS1, BBS7, BCAR1, BCAR3, BCL2, BCL2L13, BCL2L2-PABPN1, BCL6, BCL9L, BCOR, BCORL1, BDH2, BICC1, BICD1, BICRAL, BIN1, BIRC3, BIRC6, BIVM, BLTP1, BLTP2, BLTP3B, BLVRA, BLZF1, BMAL1, BMP2K, BMPR1B, BNC2, BOC, BOD1L1, BPTF, BRAF, BRAP, BRD4, BRF1, BRIP1, BRPF1, BRWD3, BSDC1, BTBD3, BTBD7, BTN3A2, BUB1, BYSL, C10orf88, C11orf58, C12orf43, C17orf107, C19orf53, C1QTNF6, C1S, C21orf91, C2CD5, C3orf38, C4orf36, C8orf76, C9orf85, CAAP1, CACNG8, CALHM2, CAMK2A, CAMK2G, CAMKMT, CAMSAP2, CAMTA1, CAPN7, CAPS2, CAPZA1, CARD6, CARF, CARMIL1, CASD1, CASK, CASP1, CASP4, CBL, CBLB, CCAR2, CCDC127, CCDC186, CCDC191, CCDC33, CCDC50, CCDC57, CCDC6, CCDC77, CCDC90B, CCDC91, CCL20, CCNA2, CCNB1, CCNB2, CCNH, CCNL1, CCNT1, CCNY, CCT2, CCT5, CCZ1B, CD2AP, CD63, CDC14A, CDC14B, CDC23, CDC25A, CDC27, CDC37L1, CDC40, CDC42BPA, CDC73, CDIPT, CDK12, CDK13, CDK14, CDK17, CDK5RAP1, CDKAL1, CDR2, CEACAM19, CEMIP2, CENATAC, CEP170, CEP290, CEP295, CEP350, CEP70, CEP95, CERS4, CFAP97, CFB, CFHR3, CFLAR, CHCHD6, CHD2, CHD6, CHD8, CHERP, CHFR, CHM, CHPF2, CHPT1, CHRNA10, CHST15, CHTF8, CHTOP, CHURC1, CIAPIN1, CIBAR1, CIRSR, CKAP2, CLASP1, CLCN3, CLEC16A, CLEC2D, CLHC1, CLIP1, CLIP2, CLIP4, CLK1, CLMN, CLSTN3, CMAS, CMC2, CMTM8, CNBP, CNN2, CNNM2, CNOT12, CNOT2, CNOT7, CNOT8, CNST, CNTLN, COG7, COL1A1, COL4A6, COMMD3, COPB1, COQ10B, COQ5, COX10, CPD, CPEB1, CPEB2, CPNE8, CPSF3, CRACDL, CRBN, CREBBP, CRYBG3, CRYL1, CRYZL1, CSAD, CSK, CSNK1A1, CSNK1G1, CSNK2A1, CSNK2A2, CSNK2A3, CSTF1, CSTF3, CSTPP1, CTBS, CTC1, CTCF, CTDP1, CTNNA1, CTR9, CTTNBP2, CTTNBP2NL, CUL3, CUL4B, CUL7, CWC22, CXCL2, CXCL8, CYC1, CYP1B1, CYP2R1, CYP39A1, CYREN, CYRIB, CYS1, CYTH1, DAB2, DBF4, DBN1, DBNL, DCAF1, DCAF10, DCAF13, DCAF4, DCAF7, DCBLD2, DCLRE1C, DCP1B, DCTN1, DCTN4, DCUN1D2, DCUN1D3, DDB1, DDI2, DDIAS, DDR2, DDX10, DDX17, DDX18, DDX19B, DDX31, DDX5, DDX60L, DECR1, DENND11, DENND1A, DENND1B, DENND2B, DENND4C, DENND5A, DENND5B, DEPDC7, DERL2, DET1, DGKD, DHRS3, DHX15, DHX29, DHX32, DHX33, DHX37, DHX8, DIABLO, DIP2B, DIPK1A, DIS3L, DISC1, DISP1, DIXDC1, DLC1, DLG1, DMBT1, DMKN, DMTF1, DNAH14, DNAJA1, DNAJB4, DNAJC24, DNAJC4, DNHD1, DNM1L, DNMT3B, DOCK1, DOCK10, DOCK2, DOCK7, DOP1B, DPF2, DPH6, DPM1, DRC9, DRD1, DST, DTWD1, DTX2, DTX3L, DUS2, DUS4L, DUSP10, DUSP11, DUSP12, DUSP16, DVL2, DYNC2LI1, DYNLT2B, DYRK1A, DYRK1B, DYRK3, E2F5, EAF2, EAPP, EBP, ECI2, ECPAS, EDC3, EDC4, EDIL3, EEPD1, EFCAB10, EFCAB13, EFCAB6, EFNB3, EHD1, EHD4, EHMT1, EI24, EIF2AK1, EIF2AK4, EIF2S2, EIF3A, EIF3D, EIF3E, EIF3M, EIF4A3, EIF4B, EIF4E, EIF4E3, EIF4G3, ELF1, ELF2, ELOVL6, ELP4, EML4, EML5, ENAH, ENDOV, ENPEP, EP300, EP400, EPB41L1, EPB41L2, EPB41L5, EPC1, EPC2, EPS15L1, ERC1, ERCC4, ERCC6, ERCC6L2, ERCC8, ERGIC2, ERI2, ERMARD, ERN1, ESCO1, ETAA1, ETHE1, ETNK1, ETS2, ETV3, ETV6, EVI5, EVI5L, EXOC6, EXOC7, EXOSC3, EYA4, FAF1, FAM107B, FAM117B, FAM120B, FAM124A, FAM131A, FAM135A, FAM149B1, FAM169A, FAM174B, FAM199X, FAM227B, FAM228B, FAM53C, FAM76B, FANCI, FANCL, FANCM, FARP1, FARP2, FARS2, FARSA, FASTKD2, FAU, FBH1, FBL, FBXL12, FBXL3, FBXL4, FBXO11, FBXO17, FBXO2, FBXO28, FBXO30, FBXO32, FBXO45, FBXW10B, FBXW2, FBXW4, FBXW7, FBXW8, FCHO2, FER, FERMT2, FERRY3, FES, FEZ2, FGB, FGD4, FGD6, FGF13, FGFR1OP2, FGFR2, FHDC1, FHIP2A, FHL2, FHOD3, FIP1L1, FKBP11, FKBP15, FKBP9, FLNB, FLOT1, FLRT2, FMN2, FN1, FNBP1L, FNDC3A, FNDC3B, FNIP1, FOXJ3, FOXN2, FOXN3, FOXO1, FOXO3, FOXP1, FPR1, FRK, FRY, FUS, FUT8, FXR1, FYN, FZD5, FZD7, FZR1, G2E3, G3BP2, GAB1, GAB2, GABPB1, GABRE, GALK1, GALK2, GALNT10, GALNT11, GAS2L3, GATAD1, GCA, GCLC, GDAP2, GDF6, GDF7, GEMIN5, GIGYF2, GIT2, GLE1, GLIS3, GLOD4, GLS, GMEB1, GMPR2, GMPS, GNL1, GNL2, GNPDA2, GOLGA2, GOLGA4, GOLGA5, GOLGB1, GOLM2, GOLPH3, GOLPH3L, GOPC, GORAB, GOSR1, GOSR2, GPALPP1, GPAM, GPANK1, GPAT4, GPATCH2, GPBP1L1, GPR135, GPR137, GPR141, GPR37L1, GPR75, GPRIN3, GRAMD1B, GRIN2B, GRIN2D, GSAP, GSDME, GSK3B, GSPT1, GSTO1, GSTO2, GTF2A1, GTF2F1, GTF2F2, GTF2H1, GTF2H2, GTF3C1, GTF3C3, GTPBP4, GTPBP8, GUCA1B, GULP1, GYG1, GYG2, GYS1, H2AB3, H4C14, HADH, HAPSTR1, HAUS2, HBP1, HBS1L, HCCS, HCFC2, HDAC2, HDLBP, HEATR5B, HEBP1, HECTD1, HECTD2, HECTD4, HECW1, HELB, HELLS, HELZ2, HERC1, HERC2, HERC4, HEXA, HFE, HGS, HID1, HIF1AN, HIP1, HIP1R, HMCN1, HMGA2, HMGXB4, HNRNPC, HNRNPF, HNRNPH1, HNRNPLL, HNRNPM, HNRNPU, HNRNPUL1, HOMEZ, HOOK3, HOXB6, HOXD10, HPF1, HPS5, HSD17B10, HSPA12A, HSPA14, HSPA8, HTT, HYCC1, HYCC2, IARS1, IBTK, ICAM1, ICE1, ICE2, ID2, IDI1, IFFO2, IFI44L, IFIT5, IFNE, IFNGR1, IFRD1, IGHMBP2, IKBKB, IL17RA, IL1R1, IL32, IL6R, ILK, IMMP1L, IMPDH2, ING5, INHBA, INO80D, INO80E, INPP4A, INTS2, INTS6, INTS7, INTS8, INTS9, INVS, IP6K1, IQCH, IQCJ-SCHIP1, IQCN, IQGAP2, IRAK2, IREB2, IRF2, ISG20L2, IST1, ITGB4, ITPR2, ITPRID2, ITSN2, IVNS1ABP, IWS1, JAG1, JMY, KANSL1, KANSL3, KAT5, KAT6A, KAT7, KATNAL1, KATNAL2, KATNBL1, KBTBD2, KCNH5, KCNJ14, KCTD10, KCTD20, KCTD3, KCTD6, KDM1A, KDM2A, KDM4A, KDM5A, KDM6A, KEAP1, KIAA0586, KIAA0753, KIAA1217, KIF11, KIF13B, KIF18A, KIF1B, KIF22, KIF23, KIF27, KIF2A, KIF7, KIN, KLC1, KLF12, KLF17, KLHDC10, KLHL15, KLHL20, KLHL24, KLHL28, KLHL42, KLHL7, KMT2C, KNOP1, KPNB1, KRAS, KRCC1, KRIT1, KRT7, KYNU, L3HYPDH, LACC1, LACTB, LARGE1, LARP1B, LARP6, LBP, LCAT, LCOR, LCORL, LCP1, LDHA, LEMD3, LETMD1, LGALS3, LHFPL2, LHX8, LHX9, LIAS, LIMA1, LIMCH1, LIN7A, LINS1, LITAF, LLPH, LONP2, LONRF1, LONRF2, LPAR2, LRBA, LRIF1, LRIG2, LRIG3, LRMDA, LRP6, LRRC1, LRRC28, LRRC37B, LRRC41, LRRFIP2, LRRIQ1, LRSAM1, LSG1, LTBP2, LURAP1L, LYAR, LYPLAL1, LYRM9, LYST, MACF1, MACIR, MALT1, MAML2, MAN2C1, MAP1B, MAP2, MAP2K4, MAP3K2, MAP3K3, MAP7D1, MAPK1IP1L, MAPK8, MARK2, MARK3, MAST2, MAT2B, MBD1, MBOAT7, MBP, MCM3AP, MCMBP, MCPH1, MED1, MED13, MED13L, MED14, MED18, MED21, MED24, MED27, MED4, MED8, MED9, MEF2B, MEIOC, MEIS2, METTL2A, METTL2B, METTL6, METTL8, MFAP3L, MFF, MFSD8, MGA, MGAT1, MGMT, MGRN1, MIA2, MICAL3, MICU1, MID1, MIDEAS, MIER1, MINDY4, MIS12, MITF, MKLN1, MKRN1, MLF2, MLH1, MLLT10, MLYCD, MMS22L, MN1, MNAT1, MOB3A, MOCOS, MOK, MON2, MORC2, MORC3, MORN1, MPHOSPH10, MPHOSPH6, MPP1, MRE11, MRI1, MRPL16, MRPL2, MRPL22, MRPL38, MRPL45, MRPL50, MRPS14, MRPS18C, MRPS22, MRPS23, MRPS27, MRPS35, MSH3, MSH5, MSRB3, MSS51, MT-ATP6, MT-ATP8, MT-CO2, MT-CO3, MT-CYB, MT-ND1, MT-ND2, MT-ND3, MT-ND4, MT-ND5, MTA2, MTA3, MTBP, MTERF1, MTF1, MTFR1, MTG2, MTHFS, MTM1, MTMR10, MTMR3, MTMR6, MTRFR, MTSS1, MTX2, MUC1, MUC13, MUS81, MUTYH, MXD1, MYBL2, MYL9, MYNN, MYO1B, MYO9A, MYOCD, MYOM1, N4BP2L2, NAA15, NAA60, NABP1, NACA, NADSYN1, NAF1, NAMPT, NAPEPLD, NARS1, NAT10, NAT9, NAV1, NBPF11, NBPF14, NBPF19, NCOA2, NCOA5, NDE1, NDEL1, NDUFAF4, NDUFS1, NECAP1, NEDD9, NEIL2, NEK2, NEK9, NELFA, NET1, NEU3, NFAT5, NFIB, NFKB1, NFKBIE, NFKBIZ, NFU1, NFX1, NGDN, NGLY1, NHS, NHSL1, NICN1, NIF3L1, NIN, NKAPD1, NKD1, NKTR, NMD3, NMNAT1, NNMT, NOAZFP, NOL11, NOL8, NOL9, NOP2, NPAT, NPIPB5, NR2C2, NRDE2, NREP, NRG1, NRIP1, NSD2, NSD3, NSMAF, NSMCE1, NSMCE4A, NSUN4, NT5DC3, NTMT1, NTPCR, NTRK3, NUFIP1, NUFIP2, NUMA1, NUMBL, NUP153, NUP35, NUP58, NUP85, NUP98, NUSAP1, OBI1, OCRL, OGA, OGFOD3, OGT, OPHN1, ORC4, ORC5, OSBP, OSBPL10, OSBPL2, OSBPL8, OSGIN2, OTUD4, OTUD5, OTUD7B, OTULIN, P2RX4, P2RX5, PABIR2, PACRGL, PACS2, PACSIN3, PAF1, PAFAH1B1, PAFAH1B2, PAK1IP1, PAK4, PAN3, PANK3, PAPOLA, PAPOLG, PAQR3, PARL, PARP14, PARPBP, PATJ, PAWR, PAX6, PAX7, PAX8, PAXBP1, PBDC1, PBX1, PBX3, PCBP2, PCDH18, PCDHA1, PCDHA11, PCDHA3, PCDHA7, PCDHGA8, PCMTD1, PCNT, PCNX1, PCNX4, PCSK7, PDCL, PDE12, PDE3A, PDE4A, PDE4D, PDE7B, PDK4, PDLIM5, PDP2, PDS5A, PDS5B, PDZD8, PELI2, PGAP1, PGPEP1, PHACTR4, PHAX, PHB2, PHC3, PHF11, PHF20, PHF20L1, PHF8, PHGDH, PHIP, PHLDB1, PHLDB2, PHLDB3, PHLPP1, PHYKPL, PI4KA, PIAS1, PIAS2, PID1, PIGB, PIGK, PIGN, PIK3CA, PIK3R1, PIKFYVE, PIP4P2, PIP5K1A, PITPNC1, PKDCC, PKN2, PLA2G4A, PLA2G4C, PLAA, PLCG2, PLCL2, PLD6, PLEKHA1, PLEKHJ1, PLEKHM3, PLGLB1, PLK2, PLRG1, PLS1, PLXNB2, PMEPA1, PML, PMPCB, PNO1, PNP, PNPLA8, POLA1, POLA2, POLE2, POLK, POLR1E, POLR1H, POLR2H, POLR3A, POLR3B, POLR3C, POLR3E, POLRMT, POMGNT1, POMT1, PON2, PPARD, PPARG, PPCS, PPHLN1, PPID, PPIG, PPIL3, PPM1B, PPM1D, PPM1L, PPP1R12A, PPP1R12B, PPP1R21, PPP1R37, PPP2CA, PPP2CB, PPP2R2D, PPP2R3A, PPP2R3C, PPP2R5C, PPP2R5E, PPP3CA, PPP3CB, PPP3CC, PPP4C, PPP4R1, PPP4R2, PPP6C, PPP6R1, PPP6R3, PRCC, PRDM11, PRDM5, PRDM6, PRELID3A, PREPL, PRICKLE2, PRKAA2, PRKCH, PRKCI, PRKD2, PRKD3, PRKDC, PRKRA, PRMT5, PROS1, PROSER2, PRPF18, PRPF40A, PRPF6, PRR14L, PRR5, PRR5L, PRRC1, PSD3, PSMB1, PSMD11, PSMD12, PSMD5, PSME1, PSME2, PSPH, PTAR1, PTCD3, PTEN, PTGR3, PTP4A3, PTPA, PTPN12, PTPN14, PTPN18, PTPRG, PTPRK, PUF60, PUM1, PUM2, PUM3, PURA, PUS10, PWP1, PWWP2A, PXN, PXYLP1, PYGO1, QRSL1, QTMAN, QTRT2, R3HCC1L, R3HDM1, RAB11FIP1, RAB11FIP3, RAB21, RAB30, RAB39A, RABEPK, RABL2B, RACK1, RAD18, RAD50, RAD51D, RAD52, RAE1, RAI14, RALA, RALGAPA2, RANBP17, RANBP2, RAP1GAP2, RAPGEF2, RAPGEF6, RAPH1, RARB, RARS1, RASA2, RASA4, RASAL1, RB1CC1, RBAK, RBBP5, RBBP6, RBFOX3, RBIS, RBL1, RBM12, RBM12B, RBM17, RBM18, RBM20, RBM22, RBM23, RBM26, RBM27, RBM33, RBM39, RBM4, RBM41, RBM44, RBM7, RBMS1, RBMS3, RBPMS, RC3H2, RCOR1, RCOR3, RECK, RECQL5, REL, RELA, RELB, RELCH, RERE, RETREG3, REV1, RFNG, RFX1, RGL1, RGPD5, RGPD6, RHOBTB3, RHOT1, RIC3, RIF1, RIMOC1, RING1, RIOK2, RIOX2, RLF, RLIM, RMND5B, RND1, RND3, RNF115, RNF121, RNF13, RNF139, RNF145, RNF169, RNF2, RNF214, RNF215, RNF217, RNF220, RNF34, RNH1, ROBO1, ROCK2, RP9, RPH3AL, RPL11, RPL17, RPL18, RPL23, RPL26, RPLP0, RPP14, RPP21, RPRD1B, RPS26, RPS4Y1, RPS6KA6, RPUSD3, RRAGC, RREB1, RRN3, RRP1B, RRP36, RRP8, RSBN1L, RSF1, RSL1D1, RSPH3, RSPRY1, RSRC2, RTCA, RTCB, RTN4RL1, RUFY3, RUVBL2, RWDD3, RYR2, SAA2, SAFB, SAFB2, SAMD4A, SAMD8, SAMHD1, SAMTOR, SAP130, SART3, SAT2, SBF2, SCAF4, SCAF8, SCAND3, SCAPER, SCFD1, SCLT1, SCML2, SCN3A, SCYL1, SCYL3, SDCCAG8, SDR42E1, SDSL, SEC14L1, SEC22C, SEC23IP, SEC24A, SEC31A, SECISBP2, SECISBP2L, SELENOO, SELPLG, SEMA4B, SENP6, SEPSECS, SERGEF, SERPINB1, SERPINB9, SERPINH1, SERTAD4, SESN1, SESTD1, SETD3, SETD5, SETD6, SETX, SF3B1, SF3B2, SF3B3, SF3B4, SFPQ, SFSWAP, SFXN1, SFXN4, SGMS1, SGO2, SH2B1, SH3BP4, SH3PXD2B, SH3RF1, SHQ1, SHROOM2, SIGIRR, SIK2, SIN3A, SIPA1L3, SIX4, SKIC2, SKIL, SLA, SLC16A1, SLC25A12, SLC25A16, SLC29A3, SLC2A8, SLC30A1, SLC30A4, SLC30A6, SLC35H1, SLC38A10, SLC38A2, SLC39A11, SLC41A2, SLC45A3, SLC60A2, SLC66A2, SLC6A15, SLC6A16, SLC8B1, SLCO2B1, SLF1, SLFN5, SLMAP, SLX4IP, SMAD2, SMAD3, SMAD4, SMAD5, SMAP2, SMARCAD1, SMARCD1, SMC3, SMC4, SMC5, SMC6, SMCHD1, SMN1, SMPDL3A, SMURF1, SNAP47, SNAP91, SND1, SNRNP27, SNRNP35, SNRPA, SNU13, SNX1, SNX11, SNX19, SNX2, SNX22, SNX27, SNX6, SOCS5, SON, SOS2, SOX4, SP100, SP4, SPACDR, SPAG16, SPAG5, SPART, SPAST, SPATA7, SPATS2, SPATS2L, SPECC1, SPECC1L, SPEN, SPG21, SPG7, SPIDR, SPIN1, SPOP, SPOPL, SPOUT1, SPTBN1, SPTY2D1, SRA1, SREK1, SRGAP1, SRP19, SRP68, SRPK2, SRSF1, SRSF11, SRSF3, SRSF5, SS18L2, SSBP1, SSH1, SSH2, ST3GAL3, ST3GAL4, ST8SIA1, STAG1, STAG2, STAM, STARD9, STK10, STK17A, STK17B, STK3, STK38, STK38L, STOX2, STRAP, STRN, STRN3, STRN4, STT3A, STX11, STX17, STX8, STXBP2, STXBP3, STXBP5, STYXL1, SUCLG1, SUCNR1, SUFU, SUGP2, SUPT20H, SUPT7L, SVEP1, SVIL, SYMPK, SYNE1, SYNE2, SYNPO, SYT16, TACC2, TAF1, TAF15, TAF1B, TAF1C, TANC1, TANC2, TAOK1, TAOK2, TARBP2, TARS1, TARS2, TAS2R4, TASOR, TASOR2, TATDN2, TBC1D15, TBC1D19, TBC1D23, TBC1D2B, TBC1D32, TBC1D5, TBC1D8, TBC1D8B, TBC1D9, TBCEL, TBL1XR1, TBPL1, TBX18, TBX3, TCAIM, TCF12, TCP11L1, TCP11L2, TDRD3, TDRP, TEAD1, TEAD2, TEAD4, TECPR2, TEFM, TENT2, TENT4A, TET1, TET3, TEX10, TEX264, TEX9, TFB1M, TFDP2, TFPI, TGIF1, THADA, THAP1, THAP6, THG1L, THOC1, THOC2, THOC7, THSD7A, THUMPD1, THUMPD2, THUMPD3, TIA1, TIAL1, TIAM2, TIMM8B, TLE3, TLE4, TLK1, TLR5, TMA16, TMBIM4, TMEM161B, TMEM164, TMEM177, TMEM178B, TMEM205, TMEM215, TMEM218, TMEM230, TMEM263, TMEM268, TMEM39A, TMEM59L, TMEM81, TNFRSF10B, TNFRSF1A, TNFSF14, TNIK, TNIP1, TNKS, TNKS2, TNRC6A, TNS1, TNXB, TOMM70, TOP1MT, TOPBP1, TOPORS, TOR1AIP2, TOR2A, TOX4, TP53BP2, TP53RK, TPCN1, TPD52L2, TPM1, TPPP3, TPR, TPRA1, TPRKB, TRA2A, TRA2B, TRAF6, TRAIP, TRAK1, TRANK1, TRAPPC12, TRAPPC6B, TRAPPC8, TRDMT1, TRIM21, TRIM22, TRIM23, TRIM33, TRIM37, TRIM38, TRIM59, TRIM65, TRIM73, TRIM9, TRIO, TRIP10, TRIP11, TRIP12, TRIP4, TRMT1L, TRMT6, TRPC4AP, TRPM6, TSC22D2, TSG101, TSPAN14, TSPAN2, TSR1, TTC3, TTC39C, TTC9C, TTK, TTLL11, TTLL4, TTPAL, TUBGCP3, TXLNA, TXLNG, TXNL1, U2SURP, UBA5, UBA6, UBAP1, UBE2C, UBE2D2, UBE2D3, UBE2F, UBE2H, UBE2K, UBE2V1, UBE2V2, UBE3B, UBLCP1, UBN2, UBQLN1, UBR1, UBR3, UBR4, UBR5, UBTD2, UBXN7, UCK2, ULK4, UNC5C, UNC5D, UNC80, UQCRC2, URB2, URGCP, USO1, USP10, USP15, USP20, USP28, USP3, USP31, USP33, USP4, USP47, USP53, USP7, USP9X, UTP11, UTP15, UTP18, UTP23, UTP25, UVRAG, VAPA, VARS1, VCAN, VCF1, VCPIP1, VDAC3, VEZF1, VEZT, VIPAS39, VIRMA, VN1R1, VPS13C, VPS13D, VPS33A, VPS35L, VPS37B, VPS52, VRK2, WAC, WARS1, WASHC5, WDFY3, WDPCP, WDR1, WDR17, WDR26, WDR3, WDR33, WDR36, WDR41, WDR43, WDR44, WDR48, WDR6, WDR82, WDSUB1, WEE1, WHRN, WIPI1, WNK1, WRN, WRNIP1, WSB2, WTAP, XPC, XPO1, XPO7, XRN1, XRRA1, YEATS4, YLPM1, YTHDC1, YTHDC2, YWHAZ, YY1AP1, ZBED8L, ZBTB11, ZBTB17, ZBTB20, ZBTB21, ZBTB33, ZBTB4, ZBTB41, ZBTB43, ZBTB8A, ZC2HC1A, ZC3H11A, ZC3H11B, ZC3H12C, ZC3H14, ZC3H15, ZC3H4, ZC3H8, ZC4H2, ZCCHC14, ZCCHC7, ZDBF2, ZEB2, ZFAND5, ZFP37, ZFP82, ZFYVE1, ZFYVE16, ZKSCAN2, ZKSCAN8, ZMAT3, ZMIZ1, ZMYM2, ZMYND8, ZNF136, ZNF141, ZNF143, ZNF146, ZNF148, ZNF160, ZNF175, ZNF19, ZNF197, ZNF200, ZNF225, ZNF230, ZNF239, ZNF24, ZNF266, ZNF268, ZNF277, ZNF28, ZNF280A, ZNF280D, ZNF283, ZNF292, ZNF300, ZNF326, ZNF33B, ZNF346, ZNF394, ZNF398, ZNF410, ZNF419, ZNF436, ZNF445, ZNF449, ZNF45, ZNF451, ZNF460, ZNF462, ZNF484, ZNF496, ZNF507, ZNF510, ZNF518B, ZNF519, ZNF544, ZNF547, ZNF549, ZNF562, ZNF570, ZNF572, ZNF583, ZNF597, ZNF605, ZNF609, ZNF614, ZNF621, ZNF623, ZNF627, ZNF638, ZNF639, ZNF641, ZNF644, ZNF675, ZNF697, ZNF706, ZNF721, ZNF724, ZNF726, ZNF747, ZNF75A, ZNF76, ZNF765, ZNF770, ZNF776, ZNF777, ZNF792, ZNF8, ZNF800, ZNF805, ZNF813, ZNF839, ZNF845, ZNF850, ZNF862, ZNF91, ZNG1A, ZNRF3, ZRANB1, ZRANB2, ZSCAN12, ZSCAN20, ZSCAN21, ZSWIM6, ZUP1, ZXDC, ZZZ3
